Gene lists read by software from the paper's tables and supplementary files (Rummagene). Names were converted to human gene symbols, whatever the organism studied; row order is not kept.

Genes (5): GAPDH, BIRC5, MMP7, CD44, CTNNB1
Column: ajas-20-0392.nxml--Genes
Caption: miRNA First-Strand Synthesis Kit. The other primer sequences used for qRT-PCR are listed in **Table 1**  Primer sequencesCTNNB1BIRC5CD44MMP7GAPDHmiR-458b-5p

Paper: PMC8100484
